Paper: PMC11338411
Source: Rummagene, which extracts columns of genes from supplementary tables. Genes are given as human symbols even where the study used another organism, and not in the table's order.

Column: IJO-72-688.nxml-Table_S1-Primary_antibody
Genes (6): ABCG2 NANOG POU5F1 KLF4 RPE65 SOX2
